Source: Rummagene, which extracts columns of genes from supplementary tables. Genes are given as human symbols even where the study used another organism, and not in the table's order.

Genes (6): BIRC5, CCND1, E2F1, GAPDH, MAT1A, MCM2
Column: 41419_2024_7113_MOESM1_ESM.docx-1-Primer_name

Genes (7): BIRC5, CCND1, E2F1, GAPDH, MAT1A, MCM2, SKP2
Column: 41419_2024_7113_MOESM1_ESM.docx-2-Primary_antibody

Paper: PMC11496809
